Paper: PMC7950134
Gene lists read by software from the paper's tables and supplementary files (Rummagene). Names were converted to human gene symbols, whatever the organism studied; row order is not kept.

Column: mmc1.xlsx-Sheet1-Unnamed_0
Caption: Supplemental Table S1
Genes (18): APOA4 APOB APOE APOH APOL1 C4A C7 CP CPN2 F5 GC HP LBP PGLYRP2 SERPINA1 SERPINF1 SERPINF2 SERPING1
